Source: Rummagene, which extracts columns of genes from supplementary tables. Genes are given as human symbols even where the study used another organism, and not in the table's order.

Genes (82): NIPBL PRNP KCNE2 BRCA1 ABCA4 GJB2 PDX1 SDHD NEFL BTK CYP11B1 PCCA PAX6 GCK SHOX BCHE FGFR2 LDLR MLC1 GJA8 XRCC1 ETFDH ENPP1 GPR143 ADRB2 ACVRL1 BBS2 MTM1 FXYD2 GPI PLN ABCD1 SMPD1 HSD17B4 CX3CR1 GJB1 PPOX LHCGR TMC1 ABO NPHS1 GCLC BEST1 EDA SLC25A20 OCA2 CPT1A RHD ATP2C1 UCHL1 HSD17B3 CFTR FGFR3 CLDN16 KCNJ11 PKHD1 NPC1 GUCY2D GFAP KCNJ1 AIRE RAX AVPR2 PSEN1 HESX1 AGTR2 MNX1 LMNA IL2RG VDR BTD GATA1 GNE PTH BSND ELN FKRP KCNA1 LCAT IRF6 CDA PLP1
Column: 1471-2164-10-122-S5.doc-0-Gene
Caption: identified changes in protein localization due to missense mutations are shown in Additional file **5**  Additional File 5Mutations predicted by SP to alter protein localization. List of disease-causing mutations predicted to be related to protein localization by SP  Click here for file

Genes (94): TPI1 MVK BTK SDHD AIRE FBN1 ERCC2 PTH MMUT BBS1 SLC25A15 FAH RB1 RPE65 CD40LG HLCS GNAS FANCG HSD17B4 ARSB ASAH1 TIMM8A HSD3B7 BCS1L AICDA UGT1A3 SMN1 PTGS1 LDHB PEX10 MSH2 FGFR2 CYP19A1 UGT1A1 MAN2B1 NPR2 MYH9 UCP3 WAS HSD3B2 SPG7 EDA PON2 ENG EIF2B5 VHL COL10A1 UROS VDR QDPR KCNE2 PPOX SMPD1 NCF1 MRAP SERPING1 GCK AGA EMD MTHFR BSG OTC CHL1 IL12RB1 MTRR GALNS SERPINC1 F8 PEX2 CNGB3 KCNJ1 EYA1 MNX1 ABCD1 UROD TYR PEX12 HSD17B3 TH SH2D1A PCBD1 MYL2 SHOX GUSB TNNT2 ABCB7 MEN1 PTPN11 CPT1A FLNB CBS AGXT RAG2 ALDH3A2
Column: 1471-2164-10-122-S6.doc-0-Gene
Caption: localization due to missense mutations are shown in Additional file 5 and Additional file **6**  Additional File 6Mutations predicted by WolF PSORT to alter protein localization. List of disease-causing mutations predicted to be related to protein localization by WoLF PSORT  Click here for file

Paper: PMC2680896
